Paper: PMC8976371
Gene lists read by software from the paper's tables and supplementary files (Rummagene). Names were converted to human gene symbols, whatever the organism studied; row order is not kept.

Column: 12920_2022_Article_1223.nxml--Immune_cell
Caption: dendritic cell and myeloid dendritic cell based on GEO datasets. As list in Table **2**  Correlation between GINS4 and biomarker of immune cellsB cellCD79ANeutrophilITGAMCCR7CD4+ T cellDendritic cellHLA-DQB1HLA-DRAHLA-DPA1CD1CNRP1ITGAXMyeloid dendritic cellCD40CD80CD83CD86CD207CD209
Genes (15): CCR7 CD1C CD207 CD209 CD40 CD79A CD80 CD83 CD86 HLA-DPA1 HLA-DQB1 HLA-DRA ITGAM ITGAX NRP1
